Paper: PMC10048224
Source: Rummagene, which extracts columns of genes from supplementary tables. Genes are given as human symbols even where the study used another organism, and not in the table's order.

Column: genes-14-00750.nxml--Node1
Caption: of 0.85 in the test set of the GSE184336 dataset, reinforcing its diagnostic importance (**Table 4**)  The diagnostic capacity of the logistic regression models for distinguishing between the normal and gastric cancer tissues for the 39 top motifsGUCY1B1CAV1CNTN2ACTG2JAM2CACNA1CKITPRELPPDLIM3MYH11OMDHGFPRKG1ADCY2VCLFGFR1GLI3PDE3AACTN1
Genes (23): PRNP, GUCY1A1, IGF1, PDE2A, FLNA, MYH11, LMOD1, MYLK, KCNA1, ITGB3, OGN, EVC, CNN1, TPM2, PDE1A, ITGA9, MYOCD, ACTN2, CAMK2A, DMD, ITGA1, SNAP25, ADCY5

Column: genes-14-00750.nxml--Node2
Genes (21): MYL9, ST3GAL3, FGF7, GUCY1B1, CAV1, MYH11, LDB3, EVC2, OMD, FGF10, ITGA1, ADCY5, LGI1, GUCY1A1, FGF2, JAM3, TAGLN, VCL, ACTN1, CNN1, ITGB3

Column: genes-14-00750.nxml--Node3
Genes (19): CACNA1C, CNTN2, PRELP, FGFR1, PDLIM3, ACTG2, MYH11, PRKG1, GUCY1B1, CAV1, GLI3, HGF, OMD, JAM2, ADCY2, KIT, PDE3A, VCL, ACTN1
